Gene lists read by software from the paper's tables and supplementary files (Rummagene). Names were converted to human gene symbols, whatever the organism studied; row order is not kept.

Genes (20): ARID1A, ARID1B, ARID2, DNMT3A, DOT1L, EZH2, FUBP1, KAT6A, KMT2C, KMT2D, MLH1, MRC1, MSH2, MSH6, PBRM1, PMS1, SETD2, SMARCA4, SMARCB1, TNFAIP3
Column: 41698_2025_802_MOESM1_ESM.pdf-0-Unnamed_0

Genes (24): ATRX, BLM, BRCA1, BRCA2, BRIP1, ERCC4, ERCC5, FANCA, FANCD2, FANCE, FANCL, LIG3, MLH1, MRC1, MSH6, NBN, PMS2, POLD1, POLE, RAD51, RAD51D, RAD52, RAD54L, RECQL4
Column: 41698_2025_802_MOESM1_ESM.pdf-0-Unnamed_1

Genes (42): ALK, ASXL1, BLM, BRCA1, BRCA2, BRIP1, EGFR, EPHA2, ERBB2, ERBB3, ERCC3, ERCC5, FANCC, FANCE, FANCG, FANCL, FGFR2, FGFR3, FGFR4, IGF1R, KDR, KIT, LIG3, MET, MUTYH, NBN, NTRK1, NTRK2, NTRK3, PARP1, PDGFRB, POLB, POLE, RAD51B, RAD51C, RAD51D, RAD52, RAD54L, RECQL4, ROS1, TEK, TOP1
Column: 41698_2025_802_MOESM1_ESM.pdf-0-Unnamed_2

Genes (33): ATM, ATR, AXL, CCNB3, CCND3, CDK4, CDK5, CDK8, CDKN1A, CHEK1, CHEK2, DDR2, EGFR, EPHA2, ERBB2, ERBB3, FGFR1, FGFR3, IGF1R, KDR, KIT, MED12, MET, NTRK1, NTRK2, NTRK3, PDGFRA, PDGFRB, PRKDC, RB1, ROS1, TEK, TP53
Column: 41698_2025_802_MOESM1_ESM.pdf-0-Unnamed_3

Genes (39): AKT1, AKT2, BTG2, CCNA1, CCND1, CCND2, CCND3, CCNE1, CCNE2, CDK12, CDK2, CDK4, CDK5, CDK6, CDK8, CDK9, CDKN1A, CDKN1B, CDKN2A, CDKN2B, CDKN2C, CHEK2, MDM2, MDM4, MTOR, NEFH, PIK3C2B, PIK3C2G, PIK3CA, PIK3CG, PIK3R2, PIK3R3, PRKDC, PTEN, RB1, RPTOR, STK11, TSC1, TSC2
Column: 41698_2025_802_MOESM1_ESM.pdf-0-Unnamed_4

Genes (23): AKT1, AKT2, AKT3, BRAF, FLCN, HRAS, KRAS, MTOR, NEFH, NF1, NRAS, PIK3C2B, PIK3C2G, PIK3CD, PIK3CG, PIK3R2, PIK3R3, PRKCG, RICTOR, RPTOR, SGK1, STK11, TSC1
Column: 41698_2025_802_MOESM1_ESM.pdf-0-Unnamed_5

Genes (13): BRAF, HRAS, KRAS, MAP2K2, MAP2K4, MAP3K7, MAPK1, NF1, NRAS, PRKCA, PTPN11, RAC1, RAF1
Column: 41698_2025_802_MOESM1_ESM.pdf-0-Unnamed_6; 41698_2025_802_MOESM1_ESM.pdf-2-Unnamed_6

Genes (5): MLH1, MRC1, MSH2, MSH6, PMS1
Column: 41698_2025_802_MOESM1_ESM.pdf-1-Unnamed_0

Genes (20): ATRX, BLM, BRCA1, BRCA2, BRIP1, ERCC4, ERCC5, FANCA, FANCD2, FANCE, FANCL, LIG3, NBN, POLD1, POLE, RAD51, RAD51D, RAD52, RAD54L, RECQL4
Column: 41698_2025_802_MOESM1_ESM.pdf-1-Unnamed_1

Genes (18): ALK, EGFR, EPHA2, ERBB2, ERBB3, FGFR2, FGFR3, FGFR4, IGF1R, KDR, KIT, MET, NTRK1, NTRK2, NTRK3, PDGFRB, ROS1, TEK
Column: 41698_2025_802_MOESM1_ESM.pdf-1-Unnamed_2

Genes (14): ATM, ATR, CCNB3, CCND3, CDK4, CDK5, CDK8, CDKN1A, CHEK1, CHEK2, MED12, PRKDC, RB1, TP53
Column: 41698_2025_802_MOESM1_ESM.pdf-1-Unnamed_3

Genes (15): AKT1, AKT2, MTOR, NEFH, PIK3C2B, PIK3C2G, PIK3CA, PIK3CG, PIK3R2, PIK3R3, PTEN, RPTOR, STK11, TSC1, TSC2
Column: 41698_2025_802_MOESM1_ESM.pdf-1-Unnamed_4

Genes (6): BRAF, HRAS, KRAS, NF1, NRAS, PRKCG
Column: 41698_2025_802_MOESM1_ESM.pdf-1-Unnamed_5

Genes (15): ARID1A, ARID1B, ARID2, DNMT3A, DOT1L, EZH2, FUBP1, KAT6A, KMT2C, KMT2D, PBRM1, SETD2, SMARCA4, SMARCB1, TNFAIP3
Column: 41698_2025_802_MOESM1_ESM.pdf-2-Unnamed_0

Genes (24): ASXL1, BLM, BRCA1, BRCA2, BRIP1, ERCC3, ERCC5, FANCC, FANCE, FANCG, FANCL, LIG3, MUTYH, NBN, PARP1, POLB, POLE, RAD51B, RAD51C, RAD51D, RAD52, RAD54L, RECQL4, TOP1
Column: 41698_2025_802_MOESM1_ESM.pdf-2-Unnamed_2

Genes (19): AXL, DDR2, EGFR, EPHA2, ERBB2, ERBB3, FGFR1, FGFR3, IGF1R, KDR, KIT, MET, NTRK1, NTRK2, NTRK3, PDGFRA, PDGFRB, ROS1, TEK
Column: 41698_2025_802_MOESM1_ESM.pdf-2-Unnamed_3

Genes (24): BTG2, CCNA1, CCND1, CCND2, CCND3, CCNE1, CCNE2, CDK12, CDK2, CDK4, CDK5, CDK6, CDK8, CDK9, CDKN1A, CDKN1B, CDKN2A, CDKN2B, CDKN2C, CHEK2, MDM2, MDM4, PRKDC, RB1
Column: 41698_2025_802_MOESM1_ESM.pdf-2-Unnamed_4

Genes (17): AKT1, AKT2, AKT3, FLCN, MTOR, NEFH, PIK3C2B, PIK3C2G, PIK3CD, PIK3CG, PIK3R2, PIK3R3, RICTOR, RPTOR, SGK1, STK11, TSC1
Column: 41698_2025_802_MOESM1_ESM.pdf-2-Unnamed_5

Genes (91): AKT1, AKT2, ALK, ARID1A, ARID1B, ARID2, ATM, ATR, ATRX, BLM, BRAF, BRCA1, BRCA2, BRIP1, CCNB3, CCND3, CDK4, CDK5, CDK8, CDKN1A, CHEK1, CHEK2, CREBBP, DNMT3A, EGFR, EPHA2, ERBB2, ERBB3, ERCC4, ERCC5, FANCA, FANCD2, FANCE, FANCL, FGFR2, FGFR3, FGFR4, HRAS, IGF1R, KAT6A, KDR, KIT, KMT2A, KMT2C, KMT2D, KRAS, LIG3, MED12, MET, MLH1, MSH2, MSH6, MTOR, NBN, NEFH, NF1, NRAS, NTRK1, NTRK2, NTRK3, PDGFRB, PIK3C2B, PIK3C2G, PIK3CA, PIK3CG, PIK3R2, PIK3R3, PMS1, POLD1, POLE, PRKCG, PRKDC, PTEN, RAD51, RAD51D, RAD52, RAD54L, RB1, RECQL4, ROS1, RPTOR, SETD2, SMARCA4, SMARCB1, STK11, TEK, TET1, TET2, TP53, TSC1, TSC2
Column: 41698_2025_802_MOESM1_ESM.pdf-3-Unnamed_0; 41698_2025_802_MOESM1_ESM.pdf-4-Unnamed_0

Genes (93): AKT1, AKT2, AKT3, ARID1A, ARID1B, ARID2, ASXL1, AURKA, AURKB, AXL, BLM, BRCA1, BRCA2, BRIP1, BTG2, CCNA1, CCND1, CCND3, CCNE1, CCNE2, CDK8, CDK9, CDKN1A, CDKN2A, CDKN2B, CDKN2C, CHEK2, EGFR, EPHA2, ERCC3, ERCC5, FANCC, FANCE, FANCG, FANCL, FGFR1, FGFR3, FLCN, FUBP1, IGF1R, KAT6A, KMT2C, KMT2D, KRAS, LIG3, MAP3K7, MAPK1, MAX, MET, MLH1, MSH6, MTOR, MUTYH, MYC, MYCL, NBN, NEFH, NRAS, NTRK1, NTRK2, NTRK3, PDGFRA, PDGFRB, PIK3C2B, PIK3C2G, PIK3CD, PIK3R3, PMS2, POLB, PRKCA, PRKDC, RAC1, RAD51B, RAD51C, RAD51D, RAD52, RAD54L, RAF1, RB1, RECQL4, RICTOR, ROS1, RPTOR, SETD2, SGK1, SMARCA4, SMARCB1, STK11, TEK, TOP1, TP53, TSC1, XRCC2
Column: 41698_2025_802_MOESM1_ESM.pdf-10-Unnamed_0; 41698_2025_802_MOESM1_ESM.pdf-13-Unnamed_0

Genes (46): ADAMTS15, ADAMTS18, ADAMTSL1, AMER1, BRCA2, CCNB3, CDK5, CREBBP, CYP2B6, DICER1, DNMT3A, DPYD, EPHA2, ERCC4, FANCA, FANCD2, FANCL, FBXW7, FGFR3, FLT1, GNAS, GRIN2A, IL7R, IRS1, KAT6A, KIT, KMT2D, LRP1B, MPL, MUC16, MUC4, NEFH, NFE2L2, NOTCH1, NRAS, PDCD1LG2, POLE, PRKDC, PTEN, PTPRT, RAD54L, SMO, SOCS1, STAG2, TP53, TSC2
Column: 41698_2025_802_MOESM1_ESM.pdf-17-Unnamed_1

Genes (37): ADAMTS18, AKT2, ARID1A, ATR, BLM, BRCA1, BRD4, CHEK2, CSF1R, FANCE, FGFR3, FGFR4, GNAS, IL7R, JAK2, KMT2A, KMT2C, KRAS, LRP1B, MET, MITF, MLH1, MTOR, MUC16, NOTCH4, PRKCQ, PRKDC, PTEN, PTPRT, RAD51, RXRA, SETD2, SYNE1, TET2, TP53, TSHR, USH2A
Column: 41698_2025_802_MOESM1_ESM.pdf-18-LRP1B

Genes (38): ABL1, ADAMTS13, ADAMTS18, AKT1, ALK, ARID1A, ARID2, ATM, BRAF, BRCA2, CARD11, CCNB3, CIC, DNMT3A, DTX1, EP300, H1-2, IKBKB, IRS1, KDR, KEAP1, MLH1, MSH2, MTOR, MUC16, MUC6, NEFH, NF1, NOTCH1, NRAS, PIK3CA, POLE, RAD51D, RXRA, SYNE1, TP53, USH2A, ZNF217
Column: 41698_2025_802_MOESM1_ESM.pdf-19-USH2A

Genes (42): ABL2, ADAMTS18, ADAMTS6, ADAMTS9, AKT1, ATM, BCL9, BRAF, CCND3, CDC73, CHEK2, DNMT3A, EPCAM, EPHB1, FAT1, FGF3, FOXL2, GNAS, KMT2C, MED12, MUC16, MYC, NBN, NF2, NFE2L2, NOTCH3, NOTCH4, NTRK2, PDGFRB, PIK3R2, PRKAR1A, PRKDC, PTEN, PTPRD, RB1, ROS1, RPTOR, RXRA, SOX2, SYNE1, TENT5C, TP53
Column: 41698_2025_802_MOESM1_ESM.pdf-20-ARID1B

Genes (43): ADAMTSL1, ALK, ATM, ATRX, BIRC3, BRAF, BRCA2, CD79B, CDK4, CDKN1A, CHEK1, EPHB1, ERBB3, ERCC5, FANCD2, FAT1, FGF6, FGFR3, FLT3, HGF, IGF1, IGF1R, KMT2C, MSH6, MUC16, MYCL, NF1, NRAS, NTRK3, PIK3CA, PRKCG, PTPRD, RAD51D, RAD52, RECQL4, SRC, STAG2, TP53, TSC1, TSC2, UBR5, USH2A, XIAP
Column: 41698_2025_802_MOESM1_ESM.pdf-21-NOTCH1

Genes (44): ADAMTS9, ADGRA2, ATM, BRCA1, BRCA2, BRD4, BRIP1, CCNB3, CRKL, CSF1R, DPYD, EGFR, EPHB1, FANCA, FGFR3, HGF, HRAS, IKBKB, JAK2, JAK3, KMT2A, KMT2C, KRAS, MLH1, MSH6, MUC16, MUC6, NFE2L2, NOTCH1, NRAS, PIK3C2B, PMS1, POLD1, PRKCQ, PRKN, PTPRD, ROS1, RPTOR, SETD2, SYNE1, TET1, TNFRSF14, TP53, USH2A
Column: 41698_2025_802_MOESM1_ESM.pdf-22-LRP1B

Genes (39): ALK, APC, ARID1B, BCL6, BRCA1, CALR, CD19, CDKN1A, CSF1R, EPHB1, FAT1, FOXP1, IGF1R, IRS2, JAK2, KMT2D, LRP1B, MLH1, MSH2, MUC4, MUC6, NF1, NFE2L2, NFKB1, NOTCH1, NOTCH2, PDGFRB, PIK3R2, POLE, RXRA, SMARCA4, SPEN, SUFU, SYNE1, TAF1, TEK, TP53, USH2A, ZNF217
Column: 41698_2025_802_MOESM1_ESM.pdf-23-MUC16

Genes (41): ARID1B, BCL6, BRAF, BRD4, CDH1, CDK8, CTNNA1, CYP2B6, EPCAM, ERBB2, FANCA, FAT1, FGFR2, FGFR3, IGF1R, IRS1, KMT2D, LIG3, MSH6, MTOR, MUC16, NF1, NFE2L2, NOTCH3, NRAS, NSD1, NTRK1, PIK3C2G, PIK3CA, PIK3CG, PIK3R3, PRDM1, PTEN, RBM10, RNF43, RXRA, SDHA, SMARCB1, STK11, TP53, USH2A
Column: 41698_2025_802_MOESM1_ESM.pdf-24-PIK3C2B

Genes (8): ATM, BRAF, EGFR, FGFR3, HRAS, NRAS, PIK3CA, TP53
Column: 41698_2025_802_MOESM1_ESM.pdf-25-BRAF

Genes (33): ADAMTS18, AKT1, ALK, AMER1, ARID1B, ATM, BRCA1, BRCA2, CCNB3, CDKN1A, CSF1R, CYP2B6, DPYD, EPHB1, FANCA, FAT1, GNAS, JAK2, KMT2C, MITF, MTOR, MUC4, MUC6, NF1, NOTCH1, NRAS, POLE, PTEN, PTPRD, RXRA, TET2, TP53, USH2A
Column: 41698_2025_802_MOESM1_ESM.pdf-26-Unnamed_0

Genes (33): ADAMTS9, BCL6, BRAF, BRCA1, CDKN1A, CHEK2, FANCA, FAT1, HGF, JAK2, KMT2A, MITF, MSH2, MTOR, NF1, NF2, NFE2L2, PDCD1LG2, PIK3C2B, PIK3CA, POLE, PTPRD, RAD51D, ROS1, RPTOR, RXRA, SETD2, SMO, STAG2, TET2, TSC2, TSHR, ZNF217
Column: 41698_2025_802_MOESM1_ESM.pdf-26-Unnamed_1

Genes (13): ADAMTS15, AMER1, CREBBP, DICER1, EPHA2, ERCC4, FANCL, FBXW7, FLT1, KIT, MPL, PDCD1LG2, SMO
Column: 41698_2025_802_MOESM1_ESM.pdf-27-PDCD1LG2

Genes (12): CDK5, DICER1, EPHA2, ERCC4, FANCL, FBXW7, FLT1, GRIN2A, KIT, MPL, RAD54L, SOCS1
Column: 41698_2025_802_MOESM1_ESM.pdf-27-SMO

Genes (26): ABL1, ABL2, ADAMTS13, ADAMTS15, ADAMTS6, AKT2, ARID2, ATR, BLM, CARD11, CCND3, CDC73, CDK5, CIC, DTX1, EP300, FGF3, FOXL2, GRIN2A, KAT6A, MED12, MYC, PRKAR1A, RB1, RECQL4, TENT5C
Column: 41698_2025_802_MOESM1_ESM.pdf-28-CDK5

Genes (24): ADAMTS6, BLM, CARD11, CIC, DTX1, EP300, FGF3, FGFR4, FOXL2, H1-2, KAT6A, KDR, KEAP1, MED12, MET, MYC, NBN, NTRK2, PRKAR1A, RAD51, RB1, RECQL4, SOX2, SRC
Column: 41698_2025_802_MOESM1_ESM.pdf-28-GRIN2A

Genes (22): ABL2, ADAMTS6, ADGRA2, ATRX, BIRC3, BRIP1, CD79B, CDK4, CHEK1, EGFR, ERBB3, FGF6, FLT3, HRAS, MYC, MYCL, NTRK3, PMS1, PRKCG, RECQL4, SRC, TSC1
Column: 41698_2025_802_MOESM1_ESM.pdf-29-ABL2

Genes (19): BIRC3, CDK4, CRKL, EGFR, ERBB3, FGF6, FLT3, HRAS, IGF1, JAK3, MYCL, NTRK3, PMS1, POLD1, PRKCG, RAD52, TSC1, UBR5, XIAP
Column: 41698_2025_802_MOESM1_ESM.pdf-29-TSC1

Genes (19): ADGRA2, APC, CALR, CD19, CDH1, CRKL, CTNNA1, ERBB2, FGFR2, FOXP1, IRS2, JAK3, LIG3, NFKB1, NOTCH2, PRKN, SPEN, SUFU, TET1
Column: 41698_2025_802_MOESM1_ESM.pdf-30-CRKL

Genes (18): CTNNA1, ERBB2, FGFR2, FOXP1, IRS2, LIG3, NFKB1, NOTCH2, NTRK1, PIK3C2G, PIK3CG, PRKN, SPEN, SUFU, TAF1, TEK, TET1, TNFRSF14
Column: 41698_2025_802_MOESM1_ESM.pdf-30-JAK3

Genes (24): ADAMTS18, ALK, BRCA1, BRCA2, CDH1, CDK8, CSF1R, CTNNA1, ERBB2, FGFR2, GNAS, IL7R, IRS1, KMT2D, LIG3, LRP1B, MLH1, NSD1, NTRK1, PIK3CG, PIK3R3, RBM10, RNF43, SDHA
Column: 41698_2025_802_MOESM1_ESM.pdf-31-LIG3

Genes (24): CCNB3, CDKN1A, DNMT3A, EPHB1, FANCA, FAT1, IGF1R, LRP1B, MSH2, MTOR, MUC4, NSD1, PIK3C2B, PIK3CA, PIK3CG, PIK3R3, POLE, PRKCQ, RBM10, RNF43, SDHA, SMARCB1, STK11, TET2
Column: 41698_2025_802_MOESM1_ESM.pdf-31-PIK3CG

Genes (17): AMER1, CREBBP, CYP2B6, DICER1, EPHA2, ERCC4, FANCD2, FANCL, FBXW7, FLT1, IL7R, KIT, MPL, NEFH, PTPRT, RAD54L, SYNE1
Column: 41698_2025_802_MOESM1_ESM.pdf-32-MUC16

Genes (17): CYP2B6, FANCD2, FANCL, FBXW7, FLT1, IL7R, KIT, MLH1, MPL, NEFH, PDCD1LG2, PTPRT, RAD54L, SMO, SOCS1, STAG2, TSC2
Column: 41698_2025_802_MOESM1_ESM.pdf-32-MSH6

Genes (27): ADAMTS15, ADAMTSL1, AKT2, ARID1A, ATR, BLM, CDK5, CHEK2, DPYD, EPHA2, ERCC4, FANCE, FANCL, FBXW7, FLT1, GRIN2A, IL7R, KAT6A, KIT, KMT2A, MET, MITF, MPL, PTPRT, RAD51, RAD54L, TSHR
Column: 41698_2025_802_MOESM1_ESM.pdf-33-DICER1

Genes (21): ADAMTSL1, AKT2, ARID1A, ATR, BLM, CDK5, CHEK2, DPYD, FANCE, FGFR4, GRIN2A, KAT6A, KMT2A, MET, MITF, NOTCH4, PRKCQ, RAD51, SETD2, TSC2, TSHR
Column: 41698_2025_802_MOESM1_ESM.pdf-33-TSC2

Genes (25): ABL1, ADAMTS13, AKT1, ARID1A, ARID2, BCL9, CARD11, CCND3, CDC73, CHEK2, CIC, DTX1, EP300, EPCAM, FOXL2, H1-2, IKBKB, KDR, MED12, NBN, NEFH, NF2, NOTCH4, NTRK2, TENT5C
Column: 41698_2025_802_MOESM1_ESM.pdf-34-NEFH

Genes (24): ADAMTS13, CCND3, CDC73, DTX1, EP300, EPCAM, FGF3, FOXL2, IKBKB, KEAP1, MED12, MSH2, NBN, NF2, NOTCH3, NTRK2, PIK3R2, PRKAR1A, RAD51D, RB1, ROS1, SOX2, TENT5C, ZNF217
Column: 41698_2025_802_MOESM1_ESM.pdf-34-ADAMTS13

Genes (15): ABL2, ADAMTS6, ADAMTS9, AKT1, ATRX, BCL9, BIRC3, CDC73, ERCC5, FOXL2, NBN, NF2, RAD51D, STAG2, TSC2
Column: 41698_2025_802_MOESM1_ESM.pdf-35-CDC73

Genes (15): ABL2, ADAMTS6, ADAMTS9, ATRX, BIRC3, ERCC5, FLT3, HGF, MYC, PDGFRB, RECQL4, RPTOR, SRC, TSC1, XIAP
Column: 41698_2025_802_MOESM1_ESM.pdf-35-PDGFRB

Genes (17): ADAMTS9, ADAMTSL1, CDKN1A, CHEK1, DPYD, ERCC5, FANCD2, FGF6, FLT3, HGF, IGF1, PRKCQ, RAD51D, ROS1, RPTOR, SETD2, STAG2
Column: 41698_2025_802_MOESM1_ESM.pdf-36-BIRC3

Genes (19): ADGRA2, BRIP1, CD79B, CDK4, CHEK1, EGFR, ERBB3, FGF6, HGF, HRAS, IGF1, MYCL, NTRK3, PIK3C2B, PMS1, POLD1, PRKCG, RAD52, UBR5
Column: 41698_2025_802_MOESM1_ESM.pdf-36-HGF

Genes (11): BCL6, CDKN1A, EPCAM, HGF, KMT2A, MSH2, PDGFRB, PIK3C2B, PIK3R2, RPTOR, ZNF217
Column: 41698_2025_802_MOESM1_ESM.pdf-37-RPTOR

Genes (27): APC, CALR, CD19, CDH1, CRKL, CTNNA1, ERBB2, FGFR2, FOXP1, IRS2, JAK3, LIG3, NFKB1, NOTCH2, NTRK1, PIK3C2G, PIK3CG, PRKN, SDHA, SMARCA4, SPEN, STK11, SUFU, TAF1, TEK, TET1, TNFRSF14
Column: 41698_2025_802_MOESM1_ESM.pdf-37-CRKL

Genes (28): AMER1, ARID1B, BRAF, BRCA2, BRD4, CCNB3, CREBBP, DICER1, EPHA2, ERCC4, FANCL, FBXW7, FLT1, KIT, MPL, MUC4, MUC6, NF1, NOTCH1, NOTCH3, NRAS, PDCD1LG2, POLE, PRKDC, PTEN, RXRA, SYNE1, USH2A
Column: 41698_2025_802_MOESM1_ESM.pdf-38-CYP2B6

Genes (29): AKT1, ALK, BRCA1, CREBBP, CSF1R, DICER1, EPHA2, ERCC4, FANCL, FAT1, FBXW7, FLT1, IGF1R, JAK2, KIT, KMT2A, MPL, MUC4, MUC6, NF2, PIK3CA, POLE, PRDM1, PRKDC, RAD54L, SMO, SOCS1, TET2, USH2A
Column: 41698_2025_802_MOESM1_ESM.pdf-38-PRDM1

Genes (24): ADAMTS13, ADAMTS15, AKT2, ATR, BLM, BRCA1, CCNB3, CDK5, CSF1R, DNMT3A, DTX1, EP300, FANCA, FGFR4, GRIN2A, JAK2, KAT6A, KEAP1, KRAS, MTOR, POLE, PRKDC, RAD51, TET2
Column: 41698_2025_802_MOESM1_ESM.pdf-39-ADAMTS15

Genes (25): ABL1, ADAMTS13, AKT2, ARID2, ATR, BLM, BRCA1, CSF1R, DNMT3A, DTX1, EP300, FANCA, FANCE, FGFR4, GRIN2A, JAK2, KAT6A, KDR, KEAP1, KRAS, MET, MTOR, PIK3CA, RAD51, TET2
Column: 41698_2025_802_MOESM1_ESM.pdf-39-DNMT3A

Genes (20): ABL1, ATRX, BIRC3, BRCA1, CARD11, CCNB3, CD79B, CDK4, CIC, CSF1R, DNMT3A, ERBB3, FANCA, FLT3, H1-2, IGF1R, MSH6, MUC6, PIK3CA, PRKDC
Column: 41698_2025_802_MOESM1_ESM.pdf-40-DNMT3A

Genes (29): ABL2, ADAMTS6, ATRX, BIRC3, BRIP1, CHEK1, CIC, EGFR, FGF6, FLT3, H1-2, HRAS, IGF1, IGF1R, MED12, MSH6, MUC6, MYC, MYCL, NTRK2, NTRK3, PRKCG, RAD52, RECQL4, SRC, TENT5C, TSC1, UBR5, XIAP
Column: 41698_2025_802_MOESM1_ESM.pdf-40-CARD11

Genes (13): BRCA1, CCNB3, CSF1R, FANCA, IGF1R, JAK2, KRAS, MSH6, MTOR, MUC4, MUC6, PIK3CA, POLE
Column: 41698_2025_802_MOESM1_ESM.pdf-41-CCNB3

Genes (23): ADGRA2, APC, CALR, CD19, CDH1, CRKL, CTNNA1, FOXP1, IRS2, JAK3, NFKB1, NOTCH2, PIK3C2G, PMS1, POLD1, PRKN, SMARCA4, SPEN, SUFU, TAF1, TEK, TET1, TNFRSF14
Column: 41698_2025_802_MOESM1_ESM.pdf-41-PMS1

Genes (15): CSF1R, CYP2B6, FANCA, FANCD2, IGF1R, KRAS, LRP1B, MLH1, MSH6, MTOR, NEFH, NFE2L2, PIK3CA, POLE, PTPRT
Column: 41698_2025_802_MOESM1_ESM.pdf-42-PIK3CA

Genes (23): BRCA1, CDK8, ERBB2, FGFR2, IL7R, JAK2, LIG3, MLH1, MUC6, NEFH, NSD1, NTRK1, PIK3CG, PIK3R3, PTPRT, RBM10, RNF43, SDHA, SMARCB1, STAG2, STK11, TP53, TSC2
Column: 41698_2025_802_MOESM1_ESM.pdf-42-CTNNA1

Genes (22): ADAMTSL1, AKT1, ARID1A, BCL9, CHEK2, CYP2B6, DPYD, FANCD2, IL7R, KMT2A, MITF, MSH2, NEFH, NF2, NOTCH3, NOTCH4, PIK3R2, PTPRT, SETD2, STAG2, TSC2, TSHR
Column: 41698_2025_802_MOESM1_ESM.pdf-43-PTPRT

Genes (21): AKT1, ARID1A, BCL9, CHEK2, DPYD, EPCAM, IKBKB, KMT2A, MITF, NF2, NOTCH3, NOTCH4, PDGFRB, PIK3R2, PRKCQ, RAD51D, ROS1, SETD2, TSC2, TSHR, ZNF217
Column: 41698_2025_802_MOESM1_ESM.pdf-43-TSC2

Genes (24): ADAMTS18, AKT1, AMER1, BCL9, BRCA2, CREBBP, DICER1, DPYD, EPCAM, ERCC5, FANCD2, IRS1, NF2, NOTCH3, NOTCH4, PDGFRB, PRKCQ, RAD51D, ROS1, RPTOR, SETD2, STAG2, TSC2, ZNF217
Column: 41698_2025_802_MOESM1_ESM.pdf-44-CHEK2

Genes (20): ADAMTS9, BCL6, CDKN1A, CREBBP, DICER1, EPHA2, ERCC4, ERCC5, FANCL, FBXW7, FLT1, HGF, IRS1, KIT, KMT2D, PDCD1LG2, PIK3C2B, RPTOR, SMO, SOCS1
Column: 41698_2025_802_MOESM1_ESM.pdf-44-RPTOR

Genes (16): ADAMTS13, ADAMTS15, ADAMTS18, ALK, BRCA2, BRD4, CDK5, EPHB1, ERCC4, FANCL, FBXW7, FLT1, GNAS, IRS1, KIT, KMT2D
Column: 41698_2025_802_MOESM1_ESM.pdf-45-EPHA2

Genes (29): ABL1, ADAMTS15, AKT2, ALK, ARID2, CARD11, CCND3, CDK5, CIC, DTX1, EP300, FANCE, FGF3, FGFR4, GNAS, GRIN2A, H1-2, KAT6A, KDR, KEAP1, KMT2D, MED12, MPL, NTRK2, PRKAR1A, RAD51, RAD54L, RB1, TENT5C
Column: 41698_2025_802_MOESM1_ESM.pdf-45-KMT2D

Genes (9): ADAMTS18, ALK, BRCA2, CDC73, EPHB1, FOXL2, GNAS, NBN, PTPRD
Column: 41698_2025_802_MOESM1_ESM.pdf-46-GNAS

Genes (26): ABL2, ADAMTS6, ADGRA2, ATRX, BIRC3, BRIP1, CDC73, CHEK1, CRKL, EGFR, FGF6, FLT3, FOXL2, HRAS, IGF1, MYC, NBN, PMS1, POLD1, PRKCG, PTPRD, RAD52, RECQL4, SRC, TSC1, XIAP
Column: 41698_2025_802_MOESM1_ESM.pdf-46-SOX2

Genes (12): ADAMTS18, ALK, BRCA2, BRD4, EPHB1, IRS1, KMT2D, NFE2L2, NOTCH1, NRAS, PTEN, PTPRD
Column: 41698_2025_802_MOESM1_ESM.pdf-47-PTPRD

Genes (39): ALK, ARID1B, ATM, BRCA2, BRD4, CALR, CD19, CDH1, CDK8, CTNNA1, EPHB1, ERBB2, FGFR2, GNAS, IRS2, KMT2C, LIG3, NF1, NRAS, NSD1, NTRK1, PIK3CG, PIK3R3, PRDM1, PRKN, PTEN, RBM10, RNF43, RXRA, SDHA, SMARCA4, SMARCB1, SPEN, STK11, SUFU, TAF1, TEK, TET1, TNFRSF14
Column: 41698_2025_802_MOESM1_ESM.pdf-47-JAK3

Genes (17): AMER1, CREBBP, DICER1, EPHA2, ERCC4, FANCE, FANCL, FBXW7, FGFR3, FLT1, KIT, MPL, MUC16, NFE2L2, NOTCH1, NRAS, PTEN
Column: 41698_2025_802_MOESM1_ESM.pdf-48-KMT2D

Genes (30): ADAMTS13, ADAMTS15, ADAMTS9, ATR, BLM, CDK5, DTX1, EP300, FANCE, FGFR3, FLT1, GRIN2A, KAT6A, KEAP1, KIT, KMT2C, MET, MPL, NEFH, NFE2L2, NOTCH1, NRAS, PDCD1LG2, PTEN, RAD51, RAD54L, RXRA, SMO, SOCS1, TSC2
Column: 41698_2025_802_MOESM1_ESM.pdf-48-FAT1

Genes (15): ARID1B, ARID2, ATM, DTX1, EP300, FAT1, KEAP1, KMT2C, NF1, NFE2L2, NOTCH1, NRAS, PTEN, RXRA, TENT5C
Column: 41698_2025_802_MOESM1_ESM.pdf-49-ADAMTS13

Genes (27): ABL1, ABL2, ADAMTS6, ARID2, ATM, CARD11, CCND3, CDC73, CIC, FAT1, FGF3, FOXL2, H1-2, KDR, MED12, MYC, NBN, NF1, NTRK2, PRKAR1A, RB1, RECQL4, SOX2, SRC, TENT5C, TSC1, XIAP
Column: 41698_2025_802_MOESM1_ESM.pdf-49-NF1

Genes (7): ATM, FAT1, FGFR3, KMT2C, NF1, NOTCH1, NRAS
Column: 41698_2025_802_MOESM1_ESM.pdf-50-ATM

Genes (25): ADGRA2, ATRX, BIRC3, BRIP1, CD79B, CDK4, CHEK1, CRKL, EGFR, ERBB3, FGF6, FLT3, HRAS, IGF1, JAK3, MYCL, NTRK3, PMS1, POLD1, PRKCG, PRKN, RAD52, TET1, TNFRSF14, UBR5
Column: 41698_2025_802_MOESM1_ESM.pdf-50-XIAP

Genes (7): ARID1B, FAT1, FGFR3, NF1, NFE2L2, NOTCH1, RXRA
Column: 41698_2025_802_MOESM1_ESM.pdf-51-NFE2L2

Genes (22): APC, CALR, CD19, CDH1, CTNNA1, ERBB2, FGFR2, FOXP1, IRS2, LIG3, NFKB1, NOTCH2, NTRK1, PIK3C2G, PIK3CG, PRDM1, SDHA, SPEN, STK11, SUFU, TAF1, TEK
Column: 41698_2025_802_MOESM1_ESM.pdf-51-CALR

Genes (16): ARID1B, BRAF, CCNB3, CYP2B6, FANCD2, FAT1, IL7R, IRS1, LRP1B, MLH1, MTOR, MUC4, NRAS, PTEN, RXRA, SYNE1
Column: 41698_2025_802_MOESM1_ESM.pdf-52-NF1

Genes (23): ALK, BRAF, CDK8, EPHB1, FANCD2, KMT2A, LRP1B, MSH2, MUC4, NEFH, NSD1, PIK3CA, PIK3R2, PIK3R3, POLE, PRKCQ, PRKDC, RBM10, RNF43, SETD2, SMARCB1, TSHR, ZNF217
Column: 41698_2025_802_MOESM1_ESM.pdf-52-PRDM1

Genes (19): ADAMTSL1, ARID1A, BRCA1, CCNB3, CHEK2, DNMT3A, DPYD, FANCA, IL7R, KRAS, MITF, MTOR, MUC4, NEFH, POLE, PRKDC, PTPRT, TET2, TSC2
Column: 41698_2025_802_MOESM1_ESM.pdf-53-NEFH

Genes (18): ARID1A, BRCA1, CHEK2, CSF1R, DNMT3A, DPYD, FANCA, JAK2, KMT2A, KRAS, MITF, MTOR, PTPRT, SETD2, STAG2, TET2, TSC2, TSHR
Column: 41698_2025_802_MOESM1_ESM.pdf-53-POLE

Genes (20): ARID1A, BRCA1, CCNB3, CSF1R, DNMT3A, FANCA, FANCD2, IKBKB, JAK2, KRAS, MTOR, MUC4, MUC6, NEFH, PIK3CA, POLE, PRKCQ, PRKDC, SETD2, STAG2
Column: 41698_2025_802_MOESM1_ESM.pdf-54-KRAS

Genes (19): ADAMTS9, AKT1, BCL9, EPCAM, ERCC5, HGF, IKBKB, MSH2, MUC6, NF2, NOTCH4, PDGFRB, PIK3CA, PIK3R2, PRKCQ, RAD51D, ROS1, RPTOR, ZNF217
Column: 41698_2025_802_MOESM1_ESM.pdf-54-NOTCH4

Genes (18): ADAMTS9, ADAMTSL1, AKT2, AMER1, DPYD, ERCC5, FANCA, FGFR4, HGF, IGF1R, LRP1B, MLH1, MTOR, PIK3CA, RAD51D, ROS1, STAG2, ZNF217
Column: 41698_2025_802_MOESM1_ESM.pdf-55-PIK3CA

Genes (34): ABL1, ADAMTS15, ADGRA2, ARID2, ATR, BCL6, BLM, CARD11, CD19, CDK5, CHEK1, CIC, CRKL, FGF6, GRIN2A, H1-2, IGF1, IGF1R, IRS2, JAK3, KAT6A, KDR, LRP1B, MET, MLH1, MSH6, PDCD1LG2, PRKN, RAD51, SMO, SOCS1, SUFU, TET1, TNFRSF14
Column: 41698_2025_802_MOESM1_ESM.pdf-55-HGF

Genes (23): ADAMTS18, ADAMTSL1, BRAF, BRCA2, BRD4, CYP2B6, DPYD, FANCD2, GNAS, IL7R, IRS1, KMT2D, LRP1B, MLH1, MUC16, MUC4, NFE2L2, NRAS, PTPRT, RXRA, TP53, TSHR, USH2A
Column: 41698_2025_802_MOESM1_ESM.pdf-56-MLH1

Genes (31): ADAMTSL1, ALK, APC, ARID1A, ARID1B, ATM, BRCA1, BRD4, DPYD, FANCD2, FOXP1, GNAS, IGF1R, IRS1, KMT2C, KMT2D, MITF, MUC16, NEFH, NF1, NFKB1, NOTCH2, NRAS, PIK3C2G, PTPRT, SETD2, STAG2, TEK, TSC2, TSHR, USH2A
Column: 41698_2025_802_MOESM1_ESM.pdf-56-SUFU

Genes (26): ADAMTS18, AKT1, ALK, ARID1A, BCL9, BRCA2, BRD4, CHEK2, DPYD, EPHB1, FANCD2, GNAS, IRS1, KMT2D, MSH2, NEFH, NF2, NOTCH3, NOTCH4, PDGFRB, PRKCQ, PTPRD, RAD51D, SETD2, STAG2, TSC2
Column: 41698_2025_802_MOESM1_ESM.pdf-57-BRD4

Genes (19): ADAMTS9, AKT1, ALK, BCL9, EPCAM, EPHB1, ERCC5, IKBKB, MSH2, NF2, NOTCH3, NOTCH4, PDGFRB, PIK3R2, PTPRD, RAD51D, ROS1, RPTOR, ZNF217
Column: 41698_2025_802_MOESM1_ESM.pdf-57-KMT2A

Genes (12): ADAMTS13, ALK, BRAF, BRCA2, CCNB3, DNMT3A, EPHB1, IRS1, KMT2D, NRAS, SYNE1, USH2A
Column: 41698_2025_802_MOESM1_ESM.pdf-58-PTPRD

Genes (47): ABL2, ADAMTS6, ALK, ARID2, BCL6, BRAF, CD79B, CDC73, CDH1, CDK4, CDKN1A, CHEK1, CTNNA1, DTX1, EP300, EPHB1, ERBB2, ERBB3, FANCA, FAT1, FGF6, FGFR2, FOXL2, HGF, IGF1, KDR, KEAP1, LIG3, MED12, MUC4, MYC, MYCL, NBN, NTRK1, NTRK2, NTRK3, PIK3C2B, PIK3CG, RECQL4, SDHA, SRC, STK11, TENT5C, TSC1, UBR5, USH2A, XIAP
Column: 41698_2025_802_MOESM1_ESM.pdf-58-ERCC5

Genes (15): BRCA1, CCNB3, CSF1R, DNMT3A, FANCA, FANCE, IGF1R, KRAS, MTOR, MUC4, PIK3CA, POLE, PRKDC, TET2, USH2A
Column: 41698_2025_802_MOESM1_ESM.pdf-59-DNMT3A

Genes (30): ABL2, ADAMTS6, ATR, ATRX, BIRC3, BLM, BRCA1, CD19, CSF1R, FLT3, IGF1R, IRS2, JAK2, KRAS, MET, MSH6, MUC6, MYC, PIK3CA, PRKCG, RAD52, RECQL4, SMARCA4, SRC, SUFU, TEK, TET2, TSC1, USH2A, XIAP
Column: 41698_2025_802_MOESM1_ESM.pdf-59-MTOR

Genes (14): CHEK2, CYP2B6, FANCD2, FGFR3, IL7R, KMT2C, NEFH, NFE2L2, NOTCH1, NRAS, PTEN, RXRA, TSHR, USH2A
Column: 41698_2025_802_MOESM1_ESM.pdf-60-USH2A

Genes (31): ADAMTSL1, ARID1A, CDK8, CHEK2, DPYD, FGFR3, FOXP1, IKBKB, KMT2A, KMT2C, MITF, NEFH, NFE2L2, NFKB1, NOTCH1, NOTCH2, NOTCH4, NRAS, NSD1, PIK3C2G, PIK3R3, PRKCQ, PTEN, PTPRT, RBM10, RNF43, RXRA, SETD2, SMARCB1, STAG2, TSC2
Column: 41698_2025_802_MOESM1_ESM.pdf-60-APC

Genes (23): ADAMTSL1, AKT1, ARID1A, ARID1B, ATM, CYP2B6, FANCD2, FAT1, FGFR3, IKBKB, KMT2C, MSH2, NEFH, NF1, NFE2L2, NOTCH1, PRKCQ, PTEN, RXRA, SETD2, STAG2, TSC2, ZNF217
Column: 41698_2025_802_MOESM1_ESM.pdf-61-NRAS

Genes (17): AKT1, ARID1B, ATM, BCL9, EPCAM, FAT1, IKBKB, MSH2, NF1, NF2, NOTCH3, PDGFRB, PIK3R2, RAD51D, ROS1, RPTOR, ZNF217
Column: 41698_2025_802_MOESM1_ESM.pdf-61-IKBKB

Genes (26): ADAMTS18, ARID1B, ATM, BRCA1, BRCA2, BRD4, CCNB3, CSF1R, DNMT3A, FANCA, FAT1, FGFR3, GNAS, IRS1, KMT2C, KMT2D, LRP1B, MTOR, MUC4, NF1, NFE2L2, NRAS, POLE, PRKDC, RXRA, TET2
Column: 41698_2025_802_MOESM1_ESM.pdf-62-RXRA

Genes (23): ADAMTS9, ALK, BCL6, BRCA1, BRD4, CDKN1A, CSF1R, DNMT3A, ERCC5, FANCA, GNAS, HGF, JAK2, KMT2D, KRAS, MTOR, MUC4, PIK3C2B, POLE, PRKDC, RPTOR, SYNE1, TET2
Column: 41698_2025_802_MOESM1_ESM.pdf-62-RPTOR

Genes (28): ALK, ARID1A, BRCA2, CCNB3, CHEK2, CREBBP, CYP2B6, DICER1, DNMT3A, EPHA2, EPHB1, ERCC4, FANCA, FANCD2, IRS1, JAK2, KMT2D, KRAS, LRP1B, MITF, MLH1, MUC4, MUC6, PIK3CA, POLE, PRKDC, PTPRD, PTPRT
Column: 41698_2025_802_MOESM1_ESM.pdf-63-JAK2

Genes (26): ADAMTSL1, CDKN1A, DPYD, EPHB1, ERCC5, FANCD2, HGF, IGF1R, KMT2A, LRP1B, MITF, MLH1, MSH2, MSH6, MUC16, MUC6, NOTCH4, PIK3C2B, PIK3CA, PRKCQ, PTPRD, RAD51D, RPTOR, SETD2, TSHR, ZNF217
Column: 41698_2025_802_MOESM1_ESM.pdf-63-ALK

Genes (6): ADAMTS15, FBXW7, FLT1, KIT, MPL, MUC16
Column: 41698_2025_802_MOESM1_ESM.pdf-64-FANCL

Genes (47): ABL1, ABL2, ADAMTS13, ADAMTS6, BRIP1, CARD11, CD79B, CDH1, CDK4, CDK8, CIC, CTNNA1, DTX1, EGFR, EP300, ERBB2, ERBB3, FANCE, FGFR2, H1-2, HRAS, KEAP1, LIG3, MUC16, MYC, MYCL, NSD1, NTRK1, NTRK3, PIK3CG, PIK3R3, PMS1, POLD1, PRDM1, RAD54L, RBM10, RECQL4, RNF43, SDHA, SMARCA4, SMARCB1, SRC, STK11, SYNE1, TSC1, UBR5, XIAP
Column: 41698_2025_802_MOESM1_ESM.pdf-64-MUC16

Genes (11): CCNB3, FGFR3, GRIN2A, KAT6A, MUC4, NFE2L2, NOTCH1, NRAS, POLE, RAD51, SYNE1
Column: 41698_2025_802_MOESM1_ESM.pdf-65-CDK5

Genes (42): ABL1, ADAMTS13, ADGRA2, ARID2, ATR, BLM, CALR, CARD11, CCNB3, CD19, CHEK1, CIC, CRKL, DNMT3A, DTX1, EP300, FANCE, FGF6, FGFR3, H1-2, IGF1, IRS2, JAK3, KDR, KEAP1, MED12, MET, MUC4, NTRK2, POLE, PRKDC, PRKN, PTEN, SMARCA4, SPEN, SUFU, SYNE1, TAF1, TEK, TENT5C, TET1, TNFRSF14
Column: 41698_2025_802_MOESM1_ESM.pdf-65-SYNE1

Genes (24): ATM, BRCA1, CCNB3, CSF1R, DNMT3A, FANCA, FAT1, FGFR3, JAK2, KMT2C, KRAS, MTOR, MUC4, MUC6, NF1, NFE2L2, NOTCH1, NRAS, PIK3CA, POLE, PRKDC, PTEN, RXRA, TET2
Column: 41698_2025_802_MOESM1_ESM.pdf-66-NRAS

Genes (16): ARID1B, ATM, BRCA1, DNMT3A, FANCA, FAT1, IGF1R, JAK2, KMT2C, KRAS, MSH6, MTOR, MUC6, NF1, PIK3CA, RXRA
Column: 41698_2025_802_MOESM1_ESM.pdf-66-DNMT3A

Genes (21): ADAMTS18, ADAMTSL1, ALK, ARID1A, BRAF, BRCA2, CHEK2, CYP2B6, FANCD2, FAT1, GNAS, IL7R, IRS1, KMT2D, NEFH, NOTCH4, PRKCQ, PRKDC, SETD2, TP53, TSC2
Column: 41698_2025_802_MOESM1_ESM.pdf-67-ARID1B

Genes (32): ADAMTS9, ADAMTSL1, ALK, BCL6, BCL9, BRAF, BRCA1, BRCA2, BRD4, CDKN1A, CSF1R, DPYD, EPCAM, EPHB1, ERCC5, GNAS, IKBKB, KMT2D, MITF, MSH2, MSH6, NOTCH3, PDGFRB, PIK3C2B, PIK3R2, PTPRD, ROS1, RPTOR, TET2, TP53, TSHR, ZNF217
Column: 41698_2025_802_MOESM1_ESM.pdf-67-MSH6

Genes (18): ADAMTS18, BRAF, CCNB3, DNMT3A, FGFR3, KMT2D, LRP1B, MLH1, MTOR, MUC16, MUC4, NOTCH1, NRAS, POLE, RXRA, SYNE1, TP53, USH2A
Column: 41698_2025_802_MOESM1_ESM.pdf-68-TP53

Genes (32): ALK, ARID1B, ATM, BRAF, BRCA1, CHEK2, DNMT3A, EPHB1, FANCA, FAT1, IKBKB, KMT2C, KRAS, MLH1, MTOR, MUC16, MUC4, MUC6, NF1, NOTCH1, NOTCH3, NOTCH4, PIK3CA, PTEN, PTPRD, RAD51D, ROS1, RXRA, SYNE1, TET2, TP53, USH2A
Column: 41698_2025_802_MOESM1_ESM.pdf-68-ARID1A

Genes (12): ARID1B, BRAF, FGFR3, KMT2C, LRP1B, MLH1, NF1, NFE2L2, NOTCH1, NRAS, PTEN, RXRA
Column: 41698_2025_802_MOESM1_ESM.pdf-69-NOTCH1

Genes (21): ADAMTS18, ALK, ARID1B, ATM, BRAF, BRCA2, BRD4, EPHB1, FGFR3, GNAS, KMT2C, KMT2D, MSH6, MUC6, NF1, NOTCH1, NRAS, PTEN, PTPRD, RXRA, USH2A
Column: 41698_2025_802_MOESM1_ESM.pdf-69-USH2A

Genes (14): AMER1, FGFR3, KMT2C, LRP1B, MLH1, NF1, NOTCH1, NRAS, PDCD1LG2, PTEN, RXRA, SMO, SOCS1, TP53
Column: 41698_2025_802_MOESM1_ESM.pdf-70-NRAS

Genes (40): ABL1, ADAMTS13, ADAMTS15, AKT2, ARID1B, ATR, BLM, BRCA1, CARD11, CCND3, CDK5, CIC, CSF1R, DNMT3A, DTX1, EP300, FANCA, FANCE, FAT1, FGF3, FGFR4, GRIN2A, H1-2, JAK2, KAT6A, KEAP1, KRAS, MED12, MET, MTOR, MUC4, NTRK2, POLE, PRKAR1A, PRKDC, RAD51, RB1, TENT5C, TET2, TP53
Column: 41698_2025_802_MOESM1_ESM.pdf-70-ARID1B

Genes (10): ADAMTSL1, CYP2B6, DPYD, FANCD2, IL7R, IRS1, MITF, NEFH, SYNE1, TP53
Column: 41698_2025_802_MOESM1_ESM.pdf-71-TP53

Genes (44): ARID1A, ATRX, BIRC3, BRCA2, BRD4, BRIP1, CALR, CD19, CD79B, CDC73, CDK4, DNMT3A, EGFR, EPHB1, ERBB3, FANCA, FLT3, FOXL2, HRAS, IGF1R, IKBKB, IRS2, JAK2, KRAS, MSH6, MTOR, MUC16, MYCL, NBN, NOTCH4, NTRK3, PIK3CA, PMS1, POLD1, PRDM1, PRKCG, RAD52, SPEN, SUFU, SYNE1, TAF1, TEK, TP53, UBR5
Column: 41698_2025_802_MOESM1_ESM.pdf-71-SOX2

Paper: PMC11733018 (part 1 of 4)
